Paper: PMC3320552
Gene lists read by software from the paper's tables and supplementary files (Rummagene). Names were converted to human gene symbols, whatever the organism studied; row order is not kept.

Column: 1756-3305-5-38.nxml--Gene_name; 1756-3305-5-38.pdf-1-Gene_name
Caption: Bovine in vitro differentiated macrophages were treated for **1**  Genes analysed by Taqman quantitative real-time PCRCD86CD80CD40CD69IFN-γIL-12p40IL-10IL-4
Genes (6): CD40 CD69 CD80 CD86 IL10 IL4
